Paper: PMC6271647
Source: Rummagene, which extracts columns of genes from supplementary tables. Genes are given as human symbols even where the study used another organism, and not in the table's order.

Column: 12014_2018_9211_MOESM2_ESM.xlsx-Sheet1-GeneSymbol
Caption: tryptic peptides and/or phospho peptides from ~ 14,000 gene symbols (X!TANDEM) or nearly all **2**  Additional file 2. Supplemental Table II. The interleukins, growth factors, cytokines, chemokines and necrosis factors of human EDTA plasma
Genes (254): C1QTNF5, C1QTNF6, C1QTNF7, C1QTNF8, C1QTNF9, C1QTNF9B, CCDC28A, CCL21, CCL23, CCL4, CCL7, CCN2, CCR10, CCR7, CD40, CKLF, CLCF1, CLEC11A, CRIPTO, CRLF1, CSF1R, CSF2RA, CSF2RB, CSF3, CSF3R, CX3CR1, CXCL11, CXCL16, CXCL17, CXCL2, CXCL3, CXCL5, CXCL8, CXCR3, DNER, EBI3, EDA2R, EGF, EGFL6, EGFL7, EGFR, EPS15, EPS15L1, EPS8, EPS8L1, EPS8L2, EPS8L3, FASLG, FASTKD4, FGF10, FGF11, FGF12, FGF13, FGF14, FGF17, FGF2, FGF20, FGF22, FGF23, FGF4, FGF5, FGF6, FGF8, FGFBP2, FGFBP3, FGFR1, FGFR2, FGFR3, FGFR4, FGFRL1, FIBP, FLT1, FLT4, FRS2, FRS3, FYRD1, GFI1, GRB10, GRB14, GRB2, GRB7, HBEGF, HDGF, HDGFL1, HDGFL2, HGF, HGFAC, HGS, IFNLR1, IGF1R, IGF2, IGF2BP1, IGF2BP2, IGF2BP3, IGF2R, IGFALS, IGFBP1, IGFBP2, IGFBP3, IGFBP4, IGFBP6, IGFBP7, IL10, IL10RA, IL10RB, IL11, IL11RA, IL12A, IL12B, IL12RB1, IL12RB2, IL13, IL13RA1, IL13RA2, IL15, IL15RA, IL16, IL17A, IL17B, IL17C, IL17D, IL17F, IL17RA, IL17RB, IL17RC, IL17RD, IL17RE, IL17REL, IL18, IL18BP, IL18R1, IL18RAP, IL19, IL1A, IL1B, IL1R1, IL1R2, IL1RAP, IL1RAPL1, IL1RAPL2, IL1RN, IL2, IL20, IL20RA, IL20RB, IL21, IL21R, IL22, IL22RA1, IL22RA2, IL23R, IL24, IL25, IL27, IL27RA, IL2RA, IL2RB, IL3, IL31, IL31RA, IL32, IL33, IL33R, IL34, IL36A, IL36B, IL36G, IL36R, IL36RN, IL37, IL38, IL3RA, IL4, IL4I1, IL4R, IL5, IL5RA, IL6, IL6R, IL6ST, IL7, IL7R, IL9, IL9R, ILF2, ILF3, IRAK1, IRAK1BP1, IRAK2, IRAK3, IRAK4, KDR, KIT, LITAF, LTBP1, LTBP2, LTBP3, LTBP4, LTBR, MEGF11, MEGF6, MEGF8, MET, MST1, NFIL3, NGF, NGFR, NTRK1, OGFR, OGFRL1, PDGFB, PDGFC, PDGFRA, PDGFRB, PGF, QSOX1, RELT, SOCS2, SOCS3, SOCS4, SOCS5, SOCS6, SOCS7, TGFB1, TGFB1I1, TGFB3, TGFBI, TGFBR3, TGFBR3L, TGFBRAP1, TIPE1, TIPE3, TIRAP, TMEM219, TNFAIP2, TNFAIP3, TNFRSF10A, TNFRSF10B, TNFRSF10D, TNFRSF11A, TNFRSF13C, TNFRSF18, TNFRSF19, TNFRSF1A, TNFRSF1B, TNFRSF21, TNFRSF25, TNFRSF4, TNFRSF6B, TNFSF13, TNFSF13B, TNFSF9, TRADD, VEGFA
